Source: Rummagene, which extracts columns of genes from supplementary tables. Genes are given as human symbols even where the study used another organism, and not in the table's order.

Genes (7): MMP9, MMP3, TIMP3, TIMP1, MMP2, MMP7, TIMP4
Column: ORT-1745-3674-083-523.nxml--Unnamed_0
Caption: value was 45% higher than in the controls (p = 0.09) (Tables 1 and **2**)  Difference between all tears (partial-thickness and full-thickness) and controls. Median value for difference is measured in percent with 95% CI, based on non-parametric statisticsMMP-1MMP-2MMP-3MMP-7MMP-9TIMP-1TIMP-2TIMP-3TIMP-4

Paper: PMC3488181
